Source: Rummagene, which extracts columns of genes from supplementary tables. Genes are given as human symbols even where the study used another organism, and not in the table's order.

Genes (385): GABRG3 EGF SMG7 ZIC1 DNAJC30 TMEM14A PYCR2 OSGIN1 SUPT16H TUBGCP4 PSMD2 ZDHHC2 CEP20 PCCB GOLIM4 SPMIP5 RYK TMTC4 PAK1 KNL1 NUDT11 SMS ALDH1A1 TSEN15 PRTFDC1 ZNF639 KCNK1 CREB5 SPAG5 LRP12 SULT4A1 BRMS1L MEST NTS GDAP1 TKT MYNN KCNMB3 GAP43 SRXN1 RASSF9 WWTR1 NLK DHX36 CASK GPX2 DMRT2 ADSS2 ADGRV1 PHC3 LNPK RCN2 POLR2H PHLDB2 NCAPH RNFT2 AKR1C3 NT5C3B SAMD12 CIART MCCC1 CHST7 GCNT2 TXNRD1 BHMT PLAG1 FXR1 HNRNPLL UTP25 TTL EGLN1 HEY1 ZNF623 CABYR ILF2 CEP19 DDX59 ABI2 MAFG ABCC5 NDRG4 BRAF GARIN1B SYT1 CPAP ACAP2 ORC2 DNAJB11 CALB1 SRRM3 ATAD2 HOXA11 GJB7 SGO2 ATP8B3 NQO1 MAGEA9B PTCH1 DPYSL4 TNKS THOC5 DHX9 MBIP NRCAM MRAP2 IPO4 EXO1 LRRC34 ENO2 LRP8 FGF12 LRRC4 PPT1 TADA2A GCLC DARS2 BRIP1 MORC2 CCNB1IP1 CDK8 STK32B ANKRD40 PFN2 CENPO HOXB6 SLC33A1 VAX2 NAP1L2 PHACTR3 NXF2 GSTM4 ETV4 TMEM202 F11R TMEM38B CNIH4 FOXM1 KNSTRN C17orf75 KLHL13 APOBEC3D SENP5 LIM2 DESI2 SNRNP27 SMYD3 UGT8 BDNF TNFRSF18 LIG3 RAB3B TBL2 MMS22L FAXC RSRC1 ATP2C1 APEX1 PGRMC1 SIPA1L2 KLHL23 UBE2T PARD3 TOP2A CD9 PRKX NEDD4L TOP1MT NUDT1 CLCN2 MPPED1 MRPL47 NIPA1 RFC4 FSAF1 KLHL11 SDK1 SRSF12 RNF7 FLVCR1 POTEB PSMB5 HOXA13 SOX2 TMEM97 DVL3 PAK5 E2F6 STRBP MSL1 CMC2 NAXE GMPS PIR CT45A1 GSTM2 DLG1 SNX27 ALMS1 YDJC NTRK2 ME1 DSCC1 URI1 ADD2 NUDT10 POTEF LONRF1 PIGM FBN2 TNNI3 CYP26A1 FAM227B MLLT11 SCN1A ADGRL1 URB2 C1orf35 FSTL5 SLCO1A2 TARBP1 HSP90AA1 SLC35G2 UST NENF TMEM81 YEATS2 AKR1C1 ACTL6A MFN1 HOXC10 COCH BUB1 PLK5 ST13 HHAT BFSP1 CYP4F11 METTL21A ZNF77 PIK3CA POMC DGKG TBL1XR1 BCL7A XPR1 SOSTDC1 SEC14L4 DCUN1D1 ARSJ TOMM20 TMEM158 HOXA10 RAB40B CHRM2 FZD7 ZNF695 BEX2 MPP3 KLHL12 IPO9 HMGXB4 SENP2 RUMY1 CALCB FADS1 LGSN VKORC1L1 TM4SF1 COPB2 TMPO EFNA1 ASF1A COLGALT2 MAGEC2 ADCY10 TRIM45 SLC44A1 ETV5 CDK4 AGO2 GCGR HOXC12 ZNF174 COA6 ANP32E SPP1 ANGEL2 HOXA5 MEX3B GSTA2 GABRB3 SLC13A5 EPCAM CTPS2 MLC1 NEK2 ABCB10 SOX5 PNPT1 HOXB7 CTCFL CS DLX6 PRAME DIPK2A SHC4 EIF4A2 HOXC8 JAKMIP2 ZFP64 TFRC MAGED4B GSTA1 CYP2S1 CBX1 IGSF11 TERF1 ADAM23 U2SURP COP1 EMC9 FGFBP2 FAM20B SLC7A8 NUF2 XXYLT1 PLPPR1 SLC25A36 EFS HOXB9 RAB6B NGDN ATAD5 ATP4A LRP3 LSG1 ITPRID2 SLCO3A1 PDCD10 GFM1 SLC7A11 SEMA4F HOXC9 GSTM3 POTEE SCUBE3 PBK MAGEA10 UCHL1 ABCC1 COX20 PCDHB7 B3GALNT2 MDM4 DNAH14 DZIP1L BUB1B SCN8A MSI2 RAD51D ODC1 CCL26 ASPM RPS6KC1 ATP2B1 SLC16A14 DSG2 SMO B4GALNT1 CHRM3 GPI GSTA5 MRPL55 PNCK ECT2 NCBP2 TBC1D31 RIMKLA CNTNAP2 ARHGEF26 SOX12 RNF175 ZBTB26 SEMA6D KIF14
Column: mmc3.xlsx-Other_epithelial_program-Unnamed_4

Genes (93): IL1RN LY6D S100A2 NOP16 AHCY CYB5R1 GRB7 KRT14 DUOXA1 SNU13 RAB38 SPINT1 MRPL12 TXN2 KRT16 S100A9 MRPL14 GRHL3 PSMD13 HSD17B10 CLIC3 RHCG APRT SFN SDCBP2 CLDN4 FGFBP1 PLAUR KRT6A ZNF750 TYMP EXOSC4 FASTKD4 SULT2B1 DSG3 GBP2 EIF4EBP1 CDKN1A ATP5MC1 PDZK1IP1 S100A7 PRSS8 ELF3 S100A8 KRT6B KRT6C EMP1 NDUFS7 PPL SBSN JUP CLDN1 FABP5 S100A14 GJB5 PSMD6 TACSTD2 GRHL1 LYPD3 NCCRP1 C1QBP NECTIN4 MRPL21 THBD SLPI KLK7 DDX39A CLDN7 AKR1B10 ANXA8L1 KLK11 MAL2 S100P IMP4 PDHB IDS GPRC5A TMEM79 CRB3 TMBIM1 APOBEC3A LGALS7B PIM1 SPRR1B MXD1 WBP2 SPRR1A KLK10 SCO2 TRIM29 DSC2 LAD1 SDR16C5
Column: mmc3.xlsx-Other_epithelial_program-Unnamed_6

Genes (99): CCNB1 NUSAP1 TUBB DEK TUBB4B TPX2 BIRC5 MELK RFC4 ASF1B RFC2 NCAPD2 DYNC2I2 NUDT1 PLK1 LSM4 CDK1 MCM3 KIF22 CCNA2 ECT2 KIF2C HMGN2 TK1 CENPN MCM2 TUBB6 STMN1 SPAG5 CDCA3 TROAP PTTG1 GINS2 TOP2A RANBP1 APOBEC3B CCNB2 CKS1B RRM1 ANLN KPNA2 OIP5 FANCI SNRNP25 MAD2L1 RFC3 UHRF1 UBE2C SMC4 MCM4 AURKB RRM2 PCNA DTYMK DNAJC9 VRK1 CENPU GMNN SIVA1 CKS2 CDKN3 CENPM TUBA1B TMPO ATAD2 CDCA8 CENPW MCM7 HMGB2 PRC1 NCAPG2 POLE3 FEN1 TRIP13 TUBG1 CDCA5 CMC2 GGH H2AZ1 MCM5 PKMYT1 DKC1 KNSTRN ORC6 PCLAF EBP RNASEH2A TYMS RAD51 CDC20 CSE1L TMEM106C PBK HAT1 RPA2 ZWINT UBE2T H2AZ2 TIMELESS
Column: mmc3.xlsx-Other_epithelial_program-Unnamed_7

Genes (100): MAGED2 DHRS7 SEC13 TNFRSF6B TPM1 COL5A2 PRSS23 CAVIN3 ACKR3 CD99 ANXA8L1 FKBP9 SLC39A14 LAMB3 PLOD3 ITGA5 FRMD6 F3 SERPINH1 ITGB6 APP SERINC1 COPB2 TAGLN ECM1 SERPINE1 PSAP TAX1BP3 CXCL14 MFAP2 GALNT2 ACTN1 HERPUD1 SLC38A5 PTHLH CD63 DSG2 SEMA3C P3H2 LTBP1 COL4A2 MMP2 TNC IL32 MT2A VIM ITGA6 C1S NAGK FSTL1 RABAC1 EXT2 MPZL1 LGALS1 HTRA1 CALU TIMP3 BMP1 LAMA3 TNFRSF12A SLC31A2 TPST1 SLC7A8 ESYT1 PSMD2 TGFBI PDLIM7 TPM4 MAGED1 CAV1 ARPC1B STON2 COL1A1 FSTL3 IGFBP3 NMRK1 TMED9 PLOD2 SERPINE2 ANXA5 THBS1 IGFBP7 LAMC2 DKK3 ITGB1 FHL2 GJA1 PLAU MMP10 MYH9 INHBA CDH13 MMP1 PTK7 P4HA2 PDPN EMP3 GSDME OCIAD2 COL17A1
Column: mmc3.xlsx-Other_epithelial_program-Unnamed_8

Genes (99): ZFP36L1 SERPINE1 PIK3IP1 LTAP1 HBP1 ACP5 GPNMB CLK3 IGFBP2 HAS3 POLR1D ERO1A P4HA2 BNIP3 CXADR BCL10 GRHL1 IGFBP3 PLAUR SERINC1 YBX3 P4HA1 KDM5B PLS3 H1-0 BCL6 HILPDA DAAM1 AK4 PGAM1 DSG2 PNRC1 PERP PLIN2 BHLHE40 LTBP1 ADM GJB6 H1-2 NUPR1 GAPDH UPK3BL1 MALL ITGA5 DHRS3 PDK1 CIB1 PTHLH CTNND1 LPIN3 IFNGR1 RBPJ WSB1 PLAU KDM3A BNIP3L DDIT3 TSC22D2 PLOD2 DARS1 CA9 PGK1 FAM162A PFKP DDIT4 ALDOA AHNAK2 PGF NOL3 NDRG1 COXFA4L2 HLA-E AP1G2 LDHA BTG1 ANXA1 KLHL24 EGLN3 SLC2A1 SPRR1B LAMP2 GLTP ENO2 ENO1 HK2 CLDND1 PFKFB3 ARLN NPC2 SEMA4B TPI1 FRMD6 NECTIN4 TMEM59 SAT1 ANGPTL4 BIK GPI SMS
Column: mmc3.xlsx-Other_epithelial_program-Unnamed_9

Genes (99): BTG2 DDX3X CD74 C1R GPNMB CDKN1A SLC38A2 IER3 PER2 ID1 LAMB3 RND3 FOSB HLA-DRB1 TNFAIP3 TSC22D1 BTG1 FOSL1 CXCL8 CLK1 SGK1 LDLR EIF1 SLC3A2 BHLHE40 NFKBIA PLK3 OVOL1 DNAJA1 CCN1 ZNF622 GADD45B SOD2 ADM CCNL1 ZFP36 TFRC ELF3 DNAJB1 DNAJB14 JUN SERTAD1 EIF4A3 IRF1 NFKBIZ NCOA7 TRIB1 MAFF DUSP6 ERRFI1 HBEGF ATF3 HLA-DRA DUSP2 ID2 PPP1R15A TACSTD2 SAA1 ETS2 NXF1 KLF10 EGR2 IER2 TGIF1 BRD2 OSR2 SLC20A1 PLK2 KLF4 MCL1 NR4A1 TUBB2A LMNA MAP1LC3B H2BC12 FOS MYC JUNB SOCS3 ZFAND5 HCAR2 IRF6 MXD1 KLHL21 RASD1 UBC PMAIP1 KLF6 DUSP1 TNF EFNA1 EGR1 ZC3H12A ADRB2 TOB1 HERPUD1 TSC22D3 CXCL2 PHLDA2
Column: mmc3.xlsx-Other_epithelial_program-Unnamed_10

Genes (116): UBC ASPN SH3BGRL TGIF1 CLSTN1 CAV1 SPARC LY6E DST TAP1 MOXD1 EEF1A1 ANTXR1 SOCS3 C12orf75 COL18A1 EIF3E SDCBP COL17A1 C1R H3-3A LIMA1 PDLIM1 DCN CXADR SLC7A5 ITGB4 GAS1 JUNB KRT15 GBP2 FHL2 ATP1B3 HLA-A TNFSF10 HLA-C IMPA2 SOD1 NFKBIA IFIT3 SELENOP SOD2 HLA-F THBS2 NINJ1 TIMP1 DENND2B NOP53 HOPX HTRA1 SLC25A6 PNRC1 PSME1 REL LTF TXNIP GAMT CAVIN1 JUN MMP3 APP ALDH3A1 IFITM2 ZFP36L2 ARID5B NCOA7 GPX4 IRF1 SFRP1 ERAP2 TPT1 TAX1BP3 CBR1 RPS27 NFIB B2M PSMB9 IFITM1 CCL27 IFI44L SH3PXD2A SGK1 RPL34 FOS TAPBP SNAI2 SLC47A2 MT2A IGFBP7 CD74 IFI16 PLAAT4 SERPINH1 GPX1 ASCL2 GLUL HLA-DRB1 HLA-B FTL ARPC1B SLC2A1 C1S FTH1 TP63 IFITM3 CCN1 SLC3A2 CXCL14 PIK3R1 ASS1 DAPL1 CCL2 CDH13 TRIM47 CCNI IGFBP5
Column: mmc3.xlsx-Other_epithelial_program-Unnamed_12

Genes (249): TPRKB AURKA DUT SGO1 CKLF HMGN1 KIF4A RFC3 HMG20B HNRNPA2B1 SLBP MYBL2 SAE1 SPC25 RANBP1 H1-4 HSPA8 STMN1 TUBB4B SMC4 HNRNPA1 DIAPH3 PA2G4 ARHGAP11A BCL2L12 KIF2C LMNB2 HMMR KIF23 TTK EXOSC8 NASP TACC3 NUF2 CACYBP KPNB1 ORC6 U2AF1 CENPH NAP1L1 ILF2 SNRPB RPA3 SACK1D KIF20A GTSE1 UBE2S CENPN OIP5 DEPDC1 ANP32B UBE2C TK1 RBMX CKAP2 TUBA1B H2AC17 ATAD2 MCM3 GPSM2 CDKN3 LSM5 BUB1B TUBA1C RPL39L PTMA PHF19 FEN1 CBX3 TCOF1 KIF11 HNRNPF GGCT RHEB DBF4 DEPDC1B DYNC2I2 SGO2 CCT5 BUB1 SMC3 TUBB DLGAP5 SKA3 MAD2L1 ZWINT NUP37 HNRNPDL SLC25A5 ECT2 HELLS CKS1B BUB3 HNRNPR KIF20B RACGAP1 LSM4 TMEM14A SNRPA1 CENPM HMGN2 DNMT1 CBX5 RNASEH2A PCNA DNAJC9 RPA2 LSM2 MIS18BP1 CDCA4 UBE2T HMGB3 MKI67 MZT1 ANP32E SMC2 TUBA4A GMNN HSPD1 FAM111B LMNB1 CCNB1 CDCA3 MT1E HJURP RAD51AP1 PRC1 HNRNPA3 GINS2 ESCO2 CDCA2 H1-2 DHFR NCAPG RAN NEK2 LSM3 TUBG1 ASPM KIFC1 ANLN CSE1L H1-3 RAD21 CDCA8 ACAT2 CEP55 PGP LDHB DDX39A ARL6IP1 H4C3 CCNB2 BRCA2 ANXA5 PLK1 NUDT1 HNRNPAB CDC20 RFC4 GGH ITGB3BP NUSAP1 RRM2 MCM7 SRSF3 AURKB PKMYT1 TIMM10 LYAR H2AZ2 PTGES3 KPNA2 HMGB1 CDT1 CDC25B LBR LRR1 HAT1 CKS2 PBK TROAP PTTG1 TUBB6 CENPK SNRPG TFDP1 CDCA5 MRPL51 HADH SRP9 RBBP7 KNSTRN TYMS FANCI H2AX DTYMK ZWILCH NDC80 H1-1 CENPA SNRPD1 H2AZ1 PARPBP TMPO NUCKS1 TRIP13 VRK1 YWHAH PTMS TOP2A CCNA2 POLE3 NCAPD2 KIF22 SIVA1 CENPF NMU SKA2 DEK PHGDH ASF1B KIF14 MCM5 SFPQ MT2A RRM1 CDK4 CLSPN JPT1 CCDC34 TPX2 HMGB2 CENPW USP1 CENPE CDK1 PCLAF MIS18A CALM2 TMEM106C SRSF7 BIRC5 SSRP1 KNL1 CENPU HNRNPD HP1BP3 MELK
Column: mmc3.xlsx-Other_epithelial_program-Unnamed_13

Genes (85): KRT6A KRT6B SULT2B1 PKP1 DSG1 LY6D PYCARD CA2 HES2 CALML5 GPR15LG LRATD1 SFN FGFBP1 TENT5B KRT16 KRT6C TMEM154 CSTB GPX2 TCN1 SERPINB3 EMP2 MGST1 MAL2 CALML3 DSC3 NSG1 NECTIN4 RHOV CAPNS2 SBSN PTGS1 LGALS7 APOE DMKN CRABP2 S100A16 LGALS7B SERPINB4 PERP GSTA4 ALDH3B2 SLPI SOSTDC1 PDZK1IP1 GLTP CTSL S100A8 NOTCH3 KRT1 TACSTD2 KCNK7 THBD S100A9 NRARP DSG3 SERPINB1 TMEM45A S100A7 DEFB1 FABP5 ZNF750 CTSC PHLDA2 LYPD3 LAD1 AQP3 JUP KRTDAP RAB25 S100A11 TUBB2A IVL F12 MT1X DSC2 KRT10 CYB5A NECTIN1 DBI S100A14 AKR1B10 DSP ALDH2
Column: mmc3.xlsx-Other_epithelial_program-Unnamed_14

Genes (297): TMED10 HOMER3 WDR1 SH3BGRL3 PLOD3 IGFBP6 PLAUR AP3S1 FHL2 ANXA2 ERO1A PSMB7 PHLDA1 MYDGF P3H2 PPP1R14B COL5A2 EHD2 GJB3 KRT17 ITGA5 LMNA LIMA1 FBLIM1 TSC22D1 GSDME SDCBP ANXA1 RAC1 COXFA4L2 MMP14 MMP3 MARCKSL1 RAP1B C6orf141 C19orf33 LDHA MYL6 KCNK1 PDIA3 CDC42 MYL12A PLEK2 CAP1 CTSV FEZ1 TMSB10 PFDN2 AHNAK TPBG SLC7A8 KIFC3 MYL12B SLC2A1 GLIPR1 CD99 ODC1 SERPINE1 ISG20 OCIAD2 AKR1C1 RCAN1 CD59 PRDX5 LAMB3 MET ITGA3 PPIB TMED9 TMEM14A CA9 ANXA5 FST S100A2 PTK7 PALLD SELENOT LY6K COL7A1 PPP1R18 ACTR2 NET1 VEGFA RBP1 STK17A ACTR3 SOX4 TNNT1 TAX1BP1 TNC CAV1 IGFBP3 CLIC4 DHRS7 TES CDA MAP2K1 ATP1B1 EGLN3 F3 NREP MFAP2 PMEPA1 GNG5 PDLIM7 RRAS2 CAPZB BASP1 SMS FLNA CD47 SUB1 CLIC1 SORL1 PDGFC SLC31A2 CIB1 IGFBP2 S100A10 SEMA3C DRAP1 DYNLRB1 SPRR1B KRT18 LAMC2 BSG SPINT2 CAV2 PTHLH SMTN HTRA1 AREG ARL4C UPP1 FAM177A1 EFNB1 COL17A1 ITGA6 GLO1 FERMT1 AHNAK2 APP MSN PRNP STON2 ACTG1 CAVIN3 ADAM9 SOCS1 RABAC1 EREG CDKN2A ARPC1B SDC4 PLS3 PKM GJB2 FSTL3 ITGB4 PLEC LTBP1 ARPC2 LAMA3 RAB32 TIMP3 LGALS1 TPM4 PLP2 PDLIM1 MYH9 S100A11 UGP2 SDC1 SLC16A1 BNC1 MAGEA4 PDLIM5 TNFRSF21 S100A6 MBOAT2 TXN SRP14 PXN CYP27B1 MORF4L1 NEFM UBE2Q2 CHPF SEC11A TXNDC17 AP2B1 CAVIN1 NRAS BZW1 NDRG1 PDLIM4 GALNT3 CLMB ANXA7 CD68 CALU DSTN CSNK1E PFN2 CAPN2 ITGAV CDK6 CLSTN1 SERPINE2 B3GNT5 RHOD DYNLT1 FKBP1A RHOC TNFRSF12A BNIP3 PSMD2 GNB1 SPINK6 FSCN1 RALA CTNNAL1 YWHAZ MAP1LC3B FTL KDELR2 BCAM KCNMA1 NT5E VOPP1 DSG2 EIF4G2 PFN1 MMP10 AIDA CD276 ADM PTPN12 INHBA CTSZ BMP1 SLC16A3 PRSS23 SERPINH1 ACTB SPHK1 ZYX B4GALT1 SLITRK6 TSKU YWHAQ SCG5 PLAU PHLDB2 CFL1 TMSB4X SOX15 TPM1 GSTP1 FTH1 TAGLN2 SPON2 PDPN KLF7 RAB18 MAP7D1 CD63 FXYD5 MGST3 SAT1 TGFBI AKR1C3 IL24 SERINC2 ECM1 MMP1 SERPINB5 SEC61G ITGB1 EMP3 NRIP1 TMOD3 TPM3 P4HA2 NRG1 TUBA4A CD151 TPM2 GJB6 ADIRF MYO1B ATP6V1G1 STMP1 ACTN1 SLC39A6 ANXA3 DST
Column: mmc3.xlsx-Other_epithelial_program-Unnamed_15

Genes (30): HLA-DRA KRT7 CXCL17 CD74 S100P WFDC2 CEACAM6 ELF3 CLU MUC20 RARRES1 PRSS22 SPRR2A DEFB1 MMP7 SPRR3 SAT1 SLPI CXCL2 COXFA4L3 SCGB3A1 AGR2 LCN2 PSCA ANXA1 LGALS3 LTF PIGR FAM3D HLA-DRB1
Column: mmc3.xlsx-Other_epithelial_program-Unnamed_17

Genes (28): HSPA1A ZFP36 NFKBIA BTG2 FOSB EGR1 KLF6 HSPA6 FOS ATF3 HSPA1B DUSP1 NR4A1 DUSP2 MYC ID1 CXCL8 ZFAND2A ELF3 TNFAIP3 JUN KRT15 NCOA7 CLDN4 HES1 CXCL14 ETS2 CCN1
Column: mmc3.xlsx-Other_epithelial_program-Unnamed_18

Genes (30): HLA-B CXCL3 MIA IFI6 IGFBP2 HLA-DPB1 IGFBP6 B2M CTSB CXCL2 SAA1 C1S HLA-DPA1 DST COL17A1 CST3 CD74 BCAM MT2A IL32 LAMC2 HLA-DRB1 CXCL14 GPNMB UBD HLA-DRA ISG15 CXCL10 HLA-DQA1 HLA-DRB5
Column: mmc3.xlsx-Other_epithelial_program-Unnamed_19

Genes (30): CKS2 ARL6IP1 CKS1B H4C3 CDCA3 MKI67 RRM2 KPNA2 CDKN3 TK1 CENPW CCNB1 HMGB2 CCNB2 CDK1 MCM7 PTTG1 PCLAF BIRC5 CDC20 TPX2 UBE2T CENPF NUSAP1 PLK1 CCNA2 TYMS TOP2A MAD2L1 UBE2C
Column: mmc3.xlsx-Other_epithelial_program-Unnamed_20

Genes (30): GPR15LG SERPINB3 SERPINB1 KRT6A S100A10 FABP5 LY6D S100A7 CRABP2 LGALS7 S100A2 S100A9 RHCG S100A8 KRTDAP KRT17 SPRR2A LGALS7B SPRR1B KRT16 KRT6B SBSN KRT14 SPRR2E PI3 CSTB SPRR2D KRT6C CSTA SPRR1A
Column: mmc3.xlsx-Other_epithelial_program-Unnamed_21

Genes (29): BHLHE40 MAFB S100A9 DDIT4 TACSTD2 CCL2 CD74 CXCL10 LY6D PLAUR NDRG1 KRT15 ADM CLU HLA-DRB1 NFKBIZ ZFP36 BNIP3 KRT14 SLC2A1 NFKBIA ZFP36L2 SERPINE1 NCOA7 LAMC2 PHLDA1 KLF6 SAA1 CLDN1
Column: mmc3.xlsx-Other_epithelial_program-Unnamed_22

Genes (30): MMP10 COL3A1 TPM2 KRT14 BCAM CAV1 EMP3 CCL2 MMP1 CXCL14 MYL9 COL1A1 VIM FLNA TAGLN SPARC LGALS1 AMTN DCN LAMB3 LAMC2 CCN1 MT2A TMSB4X FN1 IGFBP7 TNC COL1A2 CALD1 MYLK
Column: mmc3.xlsx-Other_epithelial_program-Unnamed_23

Genes (30): PGD IGFBP5 AKR1C3 NTS DDIT4 ADH7 AKR1B10 IGFBP2 GSTM3 GSTM2 ADM ALDH1A1 FTL DST GSTA1 DAPL1 CES1 BNIP3 ALDH3A1 KRT5 KRT15 CXCL14 CD9 GSTM1 KRT13 COXFA4L2 GPX2 AKR1C2 AKR1C1 KRT19
Column: mmc3.xlsx-Other_epithelial_program-Unnamed_24

Genes (226): MXRA8 CD59 MOXD1 FLRT2 TGFBI NAP1L3 SCARF2 COLGALT1 ADAMTS12 THBS2 ITGA5 SACS CSRP2 NT5E NTM TNFAIP3 GJA1 AREG DPYSL3 SERPINH1 QSOX1 CTHRC1 TFPI2 SLC2A3 IL15 COL6A2 CXCL1 COL1A2 GADD45B SGCB PDLIM4 SGCD THBS1 ITGB5 PLOD1 POPDC3 SNAI1 MAFB TPM1 LOXL1 P4HA3 EMP3 COL11A1 ZEB1 IGFBP2 MAGEE1 PLOD2 FKBP7 TPM4 MMP1 MATN2 CAP2 FLNA LRP1 SEC24D GADD45A GLT8D2 VIM PTHLH ENO2 SOAT1 STON1 PDE3A CXCL8 PPIB WNT5A IGFBP3 COPA LAMC2 TNFRSF11B TGFB1 KCNE4 SCG2 LAMA3 EDIL3 ATP8B2 TNFAIP6 TNFRSF12A LY96 CLIC4 COL8A2 LOX GPC1 CALU COL12A1 PCOLCE2 DACT1 TAGLN MYLK CMTM3 VEGFA CYP1B1 EFEMP1 SOBP DST TPM2 PCOLCE SRPX WWTR1 HEYL SDC4 SPOCK1 NUAK1 INHBA TGFBR3 MSX1 ID2 PLOD3 TNC COL5A3 S1PR3 ECM1 CXCL6 LUM COL1A1 COL7A1 GPX7 POSTN RGS4 PLN RGS2 BDNF FAM216A SAT1 AXL FHL1 LAMC1 GPM6B FSTL3 FAP CEP170 JUN NNMT SLC6A8 QKI TIMP3 ADAMTS4 TGM2 CRLF1 ADAM12 ITGAV CAVIN1 COL16A1 PDGFC FBLN1 TMEFF1 NR3C1 ITGA2 GFPT2 MYH10 HSPG2 VEGFC FOXC2 DSE SLIT2 ARHGEF40 TMEM158 BGN ZEB2 NOTCH2 SFRP1 LGALS1 DKK1 PLAUR SDC2 CAV1 SERPINE2 COMP GLYR1 COL5A1 VSTM4 MMP3 MEST IGFBP7 RECK TUBB6 CHN1 GEM TUBA1A COL6A1 COL4A2 SPARC PVR CD44 SNAI2 MCM7 MXRA7 MAP1B SDC1 HHIPL1 DCN PMEPA1 CRYAB COL5A2 FARP1 TWIST1 ISLR CREB3L1 CHSY3 SERPINE1 RHOB MYL9 FN1 SPP1 CRISPLD2 OXTR PFN2 EFEMP2 CDH2 MMP14 ZNF469 BAG2 RCN3 UCHL1 APLP1 CADM1 BASP1 CRTAP GAS1 ACTA2 ITGB1 GREM1 MSN BMP1 LAMA1 ANPEP
Column: mmc3.xlsx-Other_epithelial_program-Unnamed_26

Genes (173): TNFAIP6 RHOB DACT1 CLIC4 WWTR1 PXDN CDH2 VEGFA GEM ITGA5 FHL1 IL15 CDH11 CXCL1 TGFBI P4HA3 TGFB1 TMEM158 CNN3 VIM COL5A2 SGCD CSRP2 COL11A1 CALU MMP3 LAMC2 SSC5D CNN1 CDK14 MOXD1 ITGAV THY1 SDC4 TNC CLEC2B APLP1 BGN FN1 IGFBP2 THBS1 PDLIM4 COL5A3 GADD45A MYL9 MCM7 IL6 LGALS1 SNAI2 IL32 GXYLT2 FLRT2 FLNA TWIST1 EMP3 LAMA1 MMP14 FBLN2 COL1A2 CREB3L1 COL7A1 POSTN ASPN TMEFF1 CAVIN1 AREG TPM1 PLN COL8A2 BASP1 COL6A2 MATN3 TUBB6 TPM4 NR3C1 THBS2 IGFBP7 FOXC2 TUBA1A LY96 CXCL6 COL1A1 COL12A1 PLAUR CXCL8 GPX7 SERPINE1 PDGFC SAT1 COL4A2 TPM2 GLIPR1 PLOD3 PTHLH CHRDL1 DSE MXRA7 TFPI2 EDIL3 MSN CD59 RGS4 GFPT2 JUN SPARC ENO2 SCARF2 TNFRSF11B SLC2A3 DKK1 PVR VEGFC FAM216A FZD8 INHBA P3H1 NNMT SERPINF1 COL5A1 CDH6 MAF CD44 COLGALT1 QSOX1 TAGLN TIMP3 CAPG TGFB1I1 MEOX2 ITGB3 HTRA1 LAMA3 POPDC3 FSTL3 BMP1 PTX3 ZEB1 STON1 COL6A1 CAV1 ACTA2 TNFRSF12A SFRP1 LOXL2 NT5E NUAK1 SNAI1 ITGB1 CAP2 PMEPA1 GADD45B EFEMP1 EFEMP2 GPC1 ZEB2 SCG2 PFN2 TNFAIP3 COPA GREM1 BDNF C1QTNF6 COL4A1 TRPC1 SPP1 ITGA2 LUM SOBP CRYAB CALD1 AKAP12 PLOD2 GLYR1
Column: mmc3.xlsx-Other_epithelial_program-Unnamed_27

Genes (170): NUAK1 ZEB2 SERPINF1 MPDZ ANK2 CLIC4 CALD1 OLFML3 SYNE1 PMP22 FSTL1 IGFBP5 TUBB6 EFEMP1 COL6A2 EMP3 ASPN CXCL12 RECK SAMSN1 DPYSL3 DCN BICC1 TRPC1 SFRP1 SRGN GIMAP6 SYNM TAGLN CD163 PDZRN3 ENPP2 PCOLCE CHN1 F13A1 IGF1 GAS1 EFEMP2 TUBA1A SRPX UCHL1 CTSK MEOX2 OLFML2B CEP170 FXYD6 MFAP4 PTGDS CAV1 DPT FLI1 STON1 COL14A1 TNC MAP1B PTPRC MS4A6A CDH2 PTGIS PDGFC NR3C1 CSRP2 GREM1 IFFO1 CRYAB MRC1 CSF2RB RGS2 SFRP4 GNG11 AKT3 AKAP12 MAF SNAI2 C1S CRISPLD2 JAM2 ZCCHC24 TWIST1 CDH11 LHFPL6 FN1 GUCY1B1 RARRES2 VSIG4 MS4A4A COL15A1 GZMK C1R PLXNC1 COL5A2 DSE GFPT2 KCNJ8 TCF4 C1orf54 MAFB VCAM1 QKI FLRT2 CXCL13 WWTR1 JCAD CXCR4 FGL2 GLYR1 TNS1 LY96 VCAN ZFPM2 GIMAP4 RUNX1T1 PTX3 SLC2A3 GLIPR1 FBN1 SPARC SLIT2 MOXD1 ZEB1 COLEC12 JAM3 ISLR SPARCL1 TPM2 CYP1B1 PLEKHO1 BNC2 AXL FERMT2 HEG1 FYN PLN EVI2A IL10RA CAVIN1 SACS SYNE3 SEPTIN6 VIM ECM2 GPM6B FBLN1 BGN CDK14 SDC2 FHL1 SOBP SPOCK1 NAP1L3 MYH10 ITM2A PALM2AKAP2 MMP2 MYL9 GEM CLEC2B CCL2 COL6A1 ANGPTL2 SERPING1 SYT11 MYLK WIPF1 CHRDL1 DDR2 CCL8 AP1S2 LOX FAP
Column: mmc3.xlsx-Other_epithelial_program-Unnamed_29

Genes (314): STYK1 LSR SYNGR2 SLC2A3 KRT18 MAPK13 PTGDS GLIPR1 JCAD GAS1 QKI OCLN ZCCHC24 SRPX MS4A4A TOM1L1 FXYD3 PLLP PDZRN3 CDS1 KCNJ8 MAP7 RECK SYNM CKMT1A PCOLCE FA2H SDC2 PLEKHO1 SACS DPYSL3 ELF3 EPS8L2 PTPRC MPZL2 NR3C1 CEP170 COL5A2 MYO6 PMP22 IGF1 MEOX2 MISP PTGIS MANSC1 MFAP4 SERPINF1 SFRP1 C1S EFEMP1 PRR15L LLGL2 SH3YL1 RAPGEFL1 S100A14 KRT19 TFF3 ANGPTL2 CEACAM1 CLDN3 STAP2 GZMK CYB561 AKT3 PDGFC VAMP8 AZGP1 SFRP4 OLFML2B HDHD3 BGN ELMO3 PGCKA1 LOX SPARC GFPT2 CAV1 MAFB CSRP2 ESRP1 FSTL1 CCL8 ZEB1 JUP JAM3 ASPN FXYD6 ZEB2 SERPING1 IL20RA TMC5 RNF128 ERBB2 GEM IFFO1 TRPC1 ABCC3 PLS1 BICC1 CEACAM5 SNAI2 CD163 MAF ISLR CLDN7 SLC67A1 EPS8L1 SPAG1 ERBB3 SORD PHLDA2 SRGN CD24 SPOCK1 OVOL2 GPRC5A CALD1 DPT MLPH TWIST1 SCNN1A CD2AP TMPRSS4 CLDN4 PALM2AKAP2 RBM47 SPDEF JAM2 ST14 GIMAP6 GRHL2 ESRP2 SPINT2 FGFR3 SYNE3 BSPRY GUCY1B1 CHN1 GALNT7 OLFML3 NUAK1 PKP3 FAM174B FYN EMP3 AKAP12 GDF15 AKR1B10 GALNT3 DSG2 PSCA CHRDL1 TCF4 LRRC1 SYT11 ECM2 CAVIN1 TOX3 MAP1B FHL1 TACSTD2 AP1M2 CDC50B SOBP IRF6 FBN1 DDR1 CDH2 EFEMP2 CORO2A GMDS BNC2 LAD1 F11R MYLK EXPH5 TTC39A TFF1 MS4A6A GREM1 SPARCL1 SLC44A4 PLXNC1 SAMSN1 FLI1 PTPRF FBLN1 CXADR CXCL12 EVI2A F13A1 MUC1 PLPP2 CCL2 CDK14 RARRES2 VIM FERMT2 TMPRSS2 BCAS1 HEG1 ITM2A GNG11 LHFPL6 DHCR24 FGL2 VCAM1 EPCAM CEACAM6 MYL9 PTK6 IL10RA SLIT2 ANK2 TOB1 COL6A2 FUT3 KRT8 ENPP2 KRT7 MPDZ ZFPM2 PERP EZR TJP2 STON1 UCHL1 SEPTIN6 TUBA1A DSP DSE GALE TRPM4 PRSS8 CBLC TJP3 CTSK TUFT1 FN1 SLC16A5 MYH10 TUBB6 WIPF1 S100P CRISPLD2 WWTR1 PLN TNC MST1R C1R GLYR1 MYO5C POF1B AGR2 VCAN COL15A1 PPL LY96 MOXD1 NAP1L3 IGFBP5 BIK CYP1B1 TNS1 SLC35A3 PTX3 RUNX1T1 GPM6B EPB41L4B ARHGAP32 RAB25 CSF2RB INAVA TPD52 CRYAB EHF TAGLN SYNE1 CXCL13 ABHD11 ARHGAP8 COL6A1 DDR2 CDH1 RGS2 CLEC2B FLRT2 TPM2 C1orf54 SPINT1 VSIG4 SDC4 EPN3 AXL VAV3 COL14A1 GIMAP4 CLIC4 AP1S2 CXCR4 DCN CDH11 COLEC12 MMP2 FUT2 MRC1 NQO1 ATP2C2 CEACAM7 RAB11FIP1 TSPAN1 TSPAN8 FAP ADGRG1
Column: mmc3.xlsx-Other_epithelial_program-Unnamed_30

Genes (25): GPI ARRDC3 CCNG2 KCTD11 MIMS1 SLC2A1 ANKRD37 P4HA1 P4HA2 PDK1 EGLN3 ADM ALDOA CSRP2 ZNF395 EGLN1 PFKFB3 ERO1A SLC6A8 FAM162A IGFBP3 BNIP3L FOSL2 BNIP3 KDM3A
Column: mmc3.xlsx-Other_epithelial_program-Unnamed_34

Genes (25): SLC2A1 P4HA1 TPI1 SACK1B PGAM1 SDC1 FOSL1 VEGFA GNAI1 PGK1 ANLN CA9 CDKN3 HILPDA SLC16A1 MRGBP ALDOA BNC1 COL4A6 ANGPTL4 LDHA KRT17 KCTD11 DCBLD1 ENO1
Column: mmc3.xlsx-Other_epithelial_program-Unnamed_36

Genes (28): PFKFB4 PGK1 DDIT4 DLX4 EGLN3 GUCY2D BHLHE40 BNIP3L PNRC1 RNF24 IGFBP1 GAL3ST1 ERRFI1 PPFIA4 RAB40B NDRG1 SEMA4B SPAG4 CASKIN1 TMEM45A CP S1PR4 CYP26A1 YPEL1 POFUT4 PFKFB3 LRP1 ADM
Column: mmc3.xlsx-Other_epithelial_program-Unnamed_38

Genes (46): PGK1 GBE1 RBPJ DENND1A AK4 MXI1 SAP30 SLC16A3 EGLN1 GPI KDM4B SEMA4B ZNF395 PLOD2 ARLN KDM3A HERC3 HK2 KCTD11 ALDOA ANGPTL4 BNIP3L PGAM1 NCKIPSD NPEPPS TNIP1 ESYT2 PFKFB4 LDHA PKM NDRG1 KDM4C P4HA1 LONP1 SLC2A1 ADM POFUT4 SCD ANKRD37 DDIT4 STC2 ENO1 CTDSP1 BHLHE40 PNRC1 PDLIM2
Column: mmc3.xlsx-Other_epithelial_program-Unnamed_40

Genes (50): VKORC1 TPM4 PLIN2 PGK1 ABCA1 SPP1 BNIP3L P4HB VEGFA DDX41 TGFBI BNIP3 LDHA SOD2 ALDOA BTG1 P4HA1 NUPR1 ENO1 TMSB10 FAM162A CEBPB NDRG1 BHLHE40 S100A11 RPS5 CSTB ENO2 HK2 GAPDH NAMPT VIM LGALS1 SLC2A3 RPS2 ANXA2 ANXA1 SLC2A1 PLP2 LGALS3 SQSTM1 S100A10 TPI1 EEF1A1 FLNA PPP1R15A ADM MYADM NRP1 ZYX
Column: mmc3.xlsx-Other_epithelial_program-Unnamed_42

Genes (48): TNFAIP6 MACF1 AQP9 CLIC2 CHI3L1 LAMP3 HESX1 TLR7 CD38 ARRB1 ACHE TNIP3 EBI3 APOL3 CYP27B1 DHX58 PLA1A TRPM4 CCL19 RSAD2 APOL6 CXCL9 NOD2 APOBEC3A KYNU SOCS1 LILRB2 CXCL13 RASSF4 PTGIR LILRA3 IDO1 CXCL11 IL2RA SLC15A3 LAG3 SIGLEC1 ADAMDEC1 SLAMF1 CCR7 CCL5 IFI44L CD40 CXCL10 GGT5 TLR8 SLC2A6 CCL8
Column: mmc3.xlsx-Other_monocyte_program-Unnamed_1

Genes (37): WNT5B HTR2B CLIC2 TLR8 SIGLEC1 ALOX15 CD209 CRYBB1 SLC15A3 RENBP NME8 TREM2 FRMD4A PDCD1LG2 FZD2 CLEC4A CD4 CLEC10A CHI3L1 P2RY13 FES CFP ADAMDEC1 CD68 CCL18 CCL13 EBI3 CCL8 GASK1B GSTT1 NPL CCL23 GGT5 HRH1 AIF1 MS4A6A CCL14
Column: mmc3.xlsx-Other_monocyte_program-Unnamed_2

Genes (188): CYFIP1 EXOC5 KCNJ1 WDR11 FDX1 RRP1 ATP6V1E1 ATP6V1H FCER1G MSR1 DAGLA TBC1D16 MT2A ADCK2 CCL1 CLTC C3AR1 LILRB4 RAB3IL1 IFNAR1 PRDX1 TFRC TIE1 ABTB2 FOLR2 OTUD4 VIM AGPS ADCY3 FPR3 LIMD2 SLAMF8 TREM2 CCL7 PTGIR CCDC47 SLC25A24 CLPB S1PR2 ANXA2 MYOZ1 CORO7 SLC49A3 COX5B FKBP15 CMKLR1 CD63 MAPK13 FANCE CCL22 CLCN7 CD48 HEXB CCL8 ADAMDEC1 NARS1 NDUFS2 GLRX2 TMEM70 CIAO1 MRPL12 STX12 WTAP P2RX7 NCAPH ACTR3 FTL CD163 TPP1 STX4 ITGAE MARCO MRS2 SPG21 PKD2L1 SLC6A12 TRIP4 KCNK13 LONRF3 DNASE2B BCAP31 TDRD7 C1QB SLC31A1 UTP3 TMX1 ATP6V1D SLC1A2 AFG3L2 CCL24 IL12B NECAP2 CSF1 MYH11 RELA SLC11A1 FPR2 IL17RA ZMPSTE24 UQCR11 MYOF PLEKHB2 TMEM33 VSIG4 CYBB LILRB1 CSF1R NRBP1 CCL18 SLC66A1 TSPO MYBPH NDUFAF1 HSPB7 PHLDB1 LAIR1 ACTR2 GPD1 RNH1 CLEC4E LONP1 EMILIN1 ADO CD80 TFEC MRPL40 CXCL9 BLVRA SCAMP2 OGFR LAMP1 CALR WSB2 SDS ZC3H15 SRC SIGLEC7 ACP2 MMP19 ALCAM CHIT1 SIGLEC1 DLAT ATP6V1F DOT1L KIFC3 USP14 ARL8B SNX3 HYAL2 CYP19A1 STIP1 MYO7A SIGLEC9 PTPRA CCL19 HDHD5 HK3 CYC1 ATOX1 GP1BA ABCD1 ITGB1BP1 ATP6V1A ELOC HAMP KCNJ5 S100A11 CD300C PDCL MS4A4A C1QA IL10 ADRA2B IGSF6 SPR ARHGEF11 CD84 VPS33A HAUS2 BCKDK CCR1 COQ2 DNAJC13 ABI1 FAM32A ATP6V0C AP1M2
Column: mmc3.xlsx-Other_monocyte_program-Unnamed_4

Paper: PMC12357113 (part 2 of 3)
